Gene lists read by software from the paper's tables and supplementary files (Rummagene). Names were converted to human gene symbols, whatever the organism studied; row order is not kept.

Genes (25): ADAMTS18, ADAMTS2, ADM2, AKR1C1, AKR1C2, ANXA3, BCO1, CALML4, CELF2, CMKLR2, CPEB1, CT45A2, GADL1, GALNT13, GPR143, IAH1, IL13RA2, IL24, MAGEA2B, NIPAL2, PEX5L, PTCHD1, RUMY1, SH2D4A, SLC7A11
Column: 41388_2026_4012_MOESM8_ESM.xls-Table_S1-Unnamed_0; 41388_2026_4012_MOESM8_ESM.xls-Table_S1-GeneSymbol

Genes (200): A3GALT2, ACHE, ADAMTS13, ADAMTS7, ADAP1, ADIRF, AFAP1L1, AMOT, ANKRD36B, ANXA2R, AOC3, APOE, ARHGEF4, ARRDC3, ARTN, ASIC3, ATF3, ATOH8, BMP8A, BST2, C16orf86, C1GALT1C1L, C2orf66, C3, C6orf163, CA9, CADM3, CARD9, CATSPER2, CCDC154, CCDC159, CD1D, CDC42, CDHR4, CERS4, CES3, CHI3L1, CILP2, CLCA2, CMPK2, CNTN3, COL1A1, COL24A1, COL7A1, COLQ, CPXM2, CRYGS, CSPG5, CTSS, DDX47, DENND1C, DENND6B, DET1, DOC2A, DUOXA1, DUSP1, EGR1, EIF3CL, EIF4A1, ENKUR, ERV3-1, FAM227A, FAXDC2, FCGRT, FKBP2, FNDC5, FOS, FOSB, FTCD, GATD3, GDF9, GIPR, GOLGA8K, GRIN2C, GSTT2, GTF2IRD2, H2BC21, HES1, HSD17B14, HSPA6, ICAM5, ID2, IFNE, IGDCC4, IL32, IL4I1, IL6, ITGA11, JAG2, JUP, KLF4, KNDC1, LARGE1, LOC102724428, LOC122394732, LPAR2, LPIN3, LRRC18, LRRC39, LRRC73, LRRN1, MAP3K8, MAST1, MMP9, MROH2A, MTAP, MYLK4, NATD1, NOXA1, NPAS1, NPIPA5, NPIPB9, NR2E3, NR4A1, NR4A2, NRN1, OR2T8, OR4F15, OSR2, OVGP1, P2RX6, PADI1, PADI3, PANO1, PCDHB13, PCDHB2, PCDHGB6, PCSK4, PER1, PHYHIP, PIK3IP1, PKD1L2, PLCH2, PLIN4, PLPP7, PNRC1, POTEG, POTEH, PPARGC1A, PRDM6, PRR4, PTGIR, PTP4A1, QPRT, RASA4B, RGPD5, SEC31B, SERPINF1, SIGLEC14, SIK1, SLC25A27, SLC26A1, SLC26A7, SLC6A12, SLC6A13, SLC9A2, SMPDL3B, SNED1, SPOCK2, SULF2, SUSD2, TAMALIN, TBC1D3L, TCN1, THPO, THSD7A, TMC4, TMEM217, TMEM74B, TMEM88, TMPRSS5, TOGARAM2, TRAPPC6A, TREM1, TREM2, TREX2, TRIM54, TSNAXIP1, TSPAN32, TTC34, TTLL3, TTLL6, TXK, UNC5CL, VARS2, VASN, VCX3A, VCY1B, VNN2, VWCE, WDR97, ZFHX2, ZG16B, ZNF208, ZNF345, ZNF404, ZNF486, ZNF493, ZNF554, ZNF558
Column: 41388_2026_4012_MOESM9_ESM.xls-Table_S2-Unnamed_0

Genes (209): A3GALT2, ACHE, ADAMTS13, ADAMTS7, ADAP1, ADIRF, AFAP1L1, AMOT, ANKRD36B, ANXA2R, AOC3, APOE, ARHGEF4, ARRDC3, ARTN, ASIC3, ATF3, ATOH8, BMP8A, BST2, C16orf86, C1GALT1C1L, C2orf66, C3, C6orf163, CA9, CADM3, CARD9, CATSPER2, CCDC154, CCDC159, CD1D, CDC42, CDHR4, CERS4, CES3, CHI3L1, CILP2, CLCA2, CMPK2, CNTN3, COL1A1, COL24A1, COL7A1, COLQ, CPXM2, CRYGS, CSPG5, CTSS, DDX47, DENND1C, DENND6B, DET1, DOC2A, DUOXA1, DUSP1, EGR1, EIF3CL, EIF4A1, ENKUR, ERV3-1, FAM227A, FAXDC2, FCGRT, FKBP2, FNDC5, FOS, FOSB, FTCD, GATD3, GDF9, GIPR, GOLGA8K, GRIN2C, GSTT2, GTF2IRD2, H2BC21, HES1, HSD17B14, HSPA6, ICAM5, ID2, IFNE, IGDCC4, IL32, IL4I1, IL6, ITGA11, JAG2, JUP, KLF4, KNDC1, LARGE1, LOC102724428, LOC122394732, LPAR2, LPIN3, LRRC18, LRRC39, LRRC73, LRRN1, MAP3K8, MAST1, MMP9, MROH2A, MT-CO1, MT-CO2, MT-CYB, MT-ND1, MT-ND4, MT-ND4L, MT-ND5, MTAP, MYLK4, NATD1, NOXA1, NPAS1, NPIPA5, NPIPB9, NR2E3, NR4A1, NR4A2, NRN1, OR2T8, OR4F15, OSR2, OVGP1, P2RX6, PADI1, PADI3, PANO1, PCDHB13, PCDHB2, PCDHGB6, PCSK4, PER1, PHYHIP, PIK3IP1, PKD1L2, PLCH2, PLIN4, PLPP7, PNRC1, POTEG, POTEH, PPARGC1A, PRDM6, PRH1, PRORP, PTGIR, PTP4A1, QPRT, RASA4B, RGPD5, SEC16B, SEC31B, SERPINF1, SIGLEC14, SIK1, SLC25A27, SLC26A1, SLC26A7, SLC6A12, SLC6A13, SLC9A2, SMPDL3B, SNED1, SPOCK2, SULF2, SUSD2, TAMALIN, TBC1D3, TCN1, THPO, THSD7A, TMC4, TMEM217, TMEM74B, TMEM88, TMPRSS5, TOGARAM2, TRAPPC6A, TREM1, TREM2, TREX2, TRIM54, TSNAXIP1, TSPAN32, TTC34, TTLL3, TTLL6, TXK, UNC5CL, VARS2, VASN, VCX3A, VCY1B, VNN2, VWCE, WDR97, ZFHX2, ZG16B, ZNF208, ZNF345, ZNF404, ZNF486, ZNF493, ZNF554, ZNF558
Column: 41388_2026_4012_MOESM9_ESM.xls-Table_S2-GeneSymbol

Paper: PMC13731145
